Gene lists read by software from the paper's tables and supplementary files (Rummagene). Names were converted to human gene symbols, whatever the organism studied; row order is not kept.

Genes (11): CDH1, CDH2, FN1, SNAI1, SNAI2, TEAD4, TWIST1, TWIST2, VIM, ZEB1, ZEB2
Column: ott-14-937.nxml--Gene

Paper: PMC7882801
